Gene lists read by software from the paper's tables and supplementary files (Rummagene). Names were converted to human gene symbols, whatever the organism studied; row order is not kept.

Genes (243): KIR3DL3, IDH3G, DPP3, DMAC2, LDHA, WDR86, EPHB6, GIMAP7, BEX5, CD69, STK3, PDGFRB, ATP6V0D1, DLEC1, SCO2, CENPT, DOLK, PON2, ATP6V1F, MRPS23, MAP1S, APOO, IL5RA, SH2D1A, BNIPL, TUBB4B, MX2, SLC15A3, TNFAIP3, SIDT1, GALNT4, PTGES2, CCDC14, HPRT1, SP2, BTBD10, LPAR1, PSMD8, PARP4, TCEA2, PARP14, POGLUT3, UBE2G1, GPR65, RO60, MDFI, ZDHHC12, ZNF816, RAB27A, NCF2, PPP1R7, SLC2A6, DMAP1, ATP6V0B, DYNLRB2, ASB3, NUP42, FBXL15, GAPT, PLCXD1, SAMSN1, FBXO32, ST6GALNAC2, LILRA5, TOR4A, TRIM22, KCNH3, IFT122, STAT4, NECAB2, ALDOA, TREML1, SNTB1, UQCRC1, INPP5D, H2AC6, HBP1, SUCLA2, CLDN15, PKM, RELL2, MRPL55, DISC1, NOD2, TRMT10C, MGAM, CYP4F3, ZBTB48, MVB12A, CASP1, STK11IP, DOCK2, INKA2, ARHGAP15, VCAN, DOCK5, SLIRP, TNFRSF1A, KATNB1, C12orf43, G6PD, ITFG1, EVI2B, MAP7D1, ACTA2, CHI3L2, CLEC2D, DCTN1, ITGAL, P2RY10, OSM, ANG, STAT5A, GCHFR, BCKDHA, DDX41, FASLG, DUSP2, SP100, TGFBR3, TLR8, RIN2, FOS, CASP4, CDK10, BAX, NAGPA, NUDT2, MPL, CAPNS1, BSCL2, TRIM38, IL16, ITPKB, F12, RAPGEFL1, OSBPL11, DTX3L, RCSD1, RNASE4, CD1D, EAF2, CD163, CCDC9B, PIK3R5, FAAH, HSH2D, AGMAT, BAZ1A, ADD3, GNB4, PDE5A, GDAP2, CXCR4, CAVIN2, CYP20A1, TNFAIP8, ERBB2, GPER1, VAMP1, RHOT2, GZMK, LYG1, SHROOM4, POR, HLX, MEA1, ZFP36, ZC3H3, MEF2C, SLC67A1, STAG1, RUVBL2, LATS2, TMEM121B, HMG20B, MSN, ARHGDIA, GSS, NFKBIZ, TSPAN13, FCAR, HMGA1, SLC10A3, ITPRIP, SLC25A46, PAPSS2, PIP5K1C, PRRC1, TDRD1, ID3, CMKLR1, ARSA, LAMTOR2, HCFC1R1, MPV17, HNMT, DSC2, OTUB1, SLC26A8, ANXA1, QPCT, CD84, CANT1, RASGRP3, LILRB2, TBL3, FES, WDR18, FAM107B, IL2RG, ALKBH6, COL8A2, ANKRD9, SP140, SMAP2, DOCK11, SHPK, TNFAIP6, PCTP, C5AR1, HTR2A, AP1S1, CLEC4E, RFX2, MEFV, CAMTA2, ZNF480, KIFAP3, IL6R, NDUFA7, LSM7, ACACB, BNIP2, F13A1, ATP6V1E1, CACNA1B, TBCC, KIF13B, HYLS1, PLD3, TTC31, SH3BGRL3
Column: CNS-29-3943-s001.xlsx-Sheet1-Unnamed_0
Caption: found in peripheral blood cells, of which 243 DEGs were coaltered (Figure 2A; Appendix **S1**)  Appendix S1  Click here for additional data file

Paper: PMC10651972
